Paper: PMC12206030
Source: Rummagene, which extracts columns of genes from supplementary tables. Genes are given as human symbols even where the study used another organism, and not in the table's order.

Column: mmc1.pdf-0-Clone
Genes (11): BBS9 C12orf57 C2 C3 C4A C5 C6 C7 C9 PLAC8 SUPT20H
